Paper: PMC3234232
Source: Rummagene, which extracts columns of genes from supplementary tables. Genes are given as human symbols even where the study used another organism, and not in the table's order.

Column: ppat.1002405.s003.xls-TableS3_EHtargets_txt-Gene_name
Caption: putative direct targets can be found in Dataset S2 for DG-75 cells and in **Dataset S3**  Putative direct targets of the KSHV miRNAs in EA.hy926 cells. For details, please refer to Dataset S2 legend.(XLS)  Click here for additional data file
Genes (961): AASDHPPT ABHD13 ABHD17B ABHD18 ABRAXAS2 ACACA ACOT7 ACTR6 ADGRF5 ADGRL2 ADIPOR2 ADORA2A ADSS2 AGO3 AGPAT2 AGPAT5 AGPS AKAP12 AKIRIN2 ALDH3A2 ALDH7A1 ALG14 ALKBH8 ALS2CL ANGPT1 ANKLE2 ANKRD11 ANKRD13C ANTXR2 ANXA5 ANXA6 ANXA7 AOPEP AP1AR AP2A1 AP2A2 AP3D1 AP5M1 APAF1 APBA1 APLN APLP2 APOL1 APOL3 APPL1 AQP1 ARB2A ARF5 ARFGEF1 ARFIP1 ARHGAP11A ARHGAP18 ARHGAP21 ARHGAP26 ARHGAP29 ARHGAP5 ARHGEF17 ARHGEF25 ARHGEF3 ARID4A ARID4B ARL13B ARL14 ARL6IP1 ARL6IP6 ARPC4 ARRB1 ASB7 ASCC3 ASF1A ASF1B ATAD2 ATAD2B ATE1 ATG5 ATL2 ATP11C ATP13A3 ATP2B1 ATP8B1 ATXN1 AVPR1B B3GNT2 B4GALT1 B4GALT6 BAG5 BBS12 BBS7 BCKDHB BCL10 BCL2L11 BICD2 BIN1 BMERB1 BMPR2 BRCA2 BRD10 BRMS1L BRWD1 BSG BUB1 BUB3 C15orf40 C17orf75 C1QBP C1orf174 C3orf62 C4orf46 C6orf62 CALM1 CALML4 CAMKMT CAMSAP2 CAND1 CARHSP1 CASK CASP2 CASP3 CASP8 CASP9 CAV1 CBL CBR4 CBX5 CCAR2 CCDC117 CCDC47 CCDC50 CCND1 CCNE2 CCNF CCNT2 CCP110 CCT6A CD40 CD47 CD70 CD93 CDC40 CDC42 CDC42SE2 CDC6 CDC7 CDCA7 CDH12 CDK13 CDK17 CDK9 CDKAL1 CDT1 CEMIP CENPK CENPQ CENPU CEP120 CEP128 CEP135 CEP162 CEP76 CEP83 CERK CFLAR CHD1 CHD1L CHD2 CHD9 CHIC2 CHLSN CHM CHRNA5 CHRNB1 CLASP1 CLINT1 CLSPN CNIH3 CNKSR3 CNOT6L CNOT8 CNTLN COP1 COPG1 COPS7B COX16 CPS1 CPSF2 CRAMP1 CREBZF CRKL CSE1L CSNK1A1 CSTF1 CSTF2T CTBP1 CTDSPL2 CWF19L1 CYB5B CYP26B1 DAAM1 DBN1 DCAF16 DCP2 DCTN5 DCUN1D2 DDAH1 DDX17 DDX46 DEDD DENND1A DEPDC1B DGKD DHCR24 DHCR7 DHX35 DLD DNA2 DNAAF2 DNAJB14 DNAJB4 DNAJC14 DNAJC15 DNAJC21 DNAJC5 DRAM2 DSN1 DTL DUSP4 DUSP6 DUT E2F1 E2F8 EAF1 EDEM1 EDIL3 EEA1 EED EFCAB14 EGFL7 EHD3 EID1 EID2B EID3 EIF1AX EIF2S2 ELAVL2 ELF1 ELF2 ELK3 ELMO1 ELOVL6 EML4 ENAH EPB41L3 EPHA4 ERAP2 ERMP1 ESAM ETAA1 EXOC4 EXOC6 EXOG EXOSC2 EXOSC6 EXTL2 F2RL1 FAF2 FAHD1 FAM111B FAM199X FAM219A FAM234A FAM241A FAM53C FAM76B FANCD2 FANCG FAR1 FAS FBXW7 FCHO2 FDFT1 FDXACB1 FGD1 FGFR1OP2 FHL1 FKBP5 FLI1 FLYWCH2 FMNL3 FNIP1 FRMD3 FRMD4B FRY FUBP1 FUBP3 FUT8 FYTTD1 FZD4 G3BP1 G3BP2 GALNT1 GALNT13 GALNT4 GALNT7 GATAD2B GCC2 GCLM GCOM1 GDAP2 GEN1 GET1 GGA2 GIMAP6 GIMAP7 GINS1 GLYR1 GNAI1 GNG11 GNL3L GPATCH11 GPBP1 GPSM2 GRK5 GRPEL2 GSN GSPT1 GTF2I GULP1 GXYLT1 H1-0 H2AZ2 HACL1 HAUS3 HBS1L HEBP2 HECTD1 HECTD2 HELLS HIRA HMG20A HMGB2 HMGB3 HMGCR HMGN5 HNRNPA3 HNRNPD HNRNPDL HNRNPF HOOK3 HRH1 HS2ST1 HYAL2 HYCC1 IFNAR1 IFNE IFT80 IFT81 IL6ST ILF3 INO80 INO80C INO80E INPP5A INSM2 INTS3 IPO11 IPO8 IQCB1 IQGAP1 IRAK2 IRF2 ITGA10 ITGB5 ITPKB JAK1 JAK2 JAM3 JCAD JKAMP JMJD1C KANSL2 KBTBD4 KCTD12 KCTD3 KDELR1 KDM6A KIAA0232 KIAA1586 KIF11 KIF3C KLF13 KLF9 KLHDC3 KLHDC8B KLHL5 KLHL6 KMT2A KPNA1 KRAS KRIT1 KSR2 L3MBTL3 LAPTM5 LARP4 LARS1 LCN10 LDAF1 LDLR LGSN LIAS LIG1 LIMD1 LIN7C LMBR1 LMNB2 LPAR6 LPCAT3 LPGAT1 LPIN1 LPIN2 LRIF1 LRIG2 LRP12 LRR1 LRRC40 LRRC58 LRRC8B LRRC8C LSS LTBP4 LTN1 LUC7L3 LYSMD4 LYST MACF1 MACO1 MALL MAN2A1 MAP2 MARCHF5 MASTL MATR3 MAVS MAZ MBD4 MBNL1 MBTD1 MCM10 MCM2 MCM4 MCM5 MDM2 MDM4 MED4 MEF2A MEGF9 MEIS2 METTL4 MFN2 MIA2 MIB1 MIDEAS MIER3 MIGA1 MIS18A MIS18BP1 MKLN1 MMP14 MMRN2 MN1 MND1 MOB1B MOCS3 MPZL2 MRE11 MRFAP1L1 MSL2 MSL3 MSMO1 MTF2 MTFMT MTMR10 MTMR9 MTREX MYBPH MYLK2 MYO5A NAA15 NAA16 NAA40 NAB1 NAP1L4 NAV1 NCAPG NCAPG2 NCBP1 NCBP3 NCOA3 NCOR1 NDUFAF6 NDUFS1 NET1 NFAT5 NFKBIA NFYA NHSL3 NID1 NIPBL NLK NLRC3 NLRC5 NMT2 NOL9 NPAT NRG2 NRGN NRP2 NSD2 NSMF NT5DC1 NUCKS1 NUP153 NUP155 NXPE3 OBI1 OPA1 OSBPL11 OSGEPL1 OSMR OTUD6B OXR1 PAFAH1B1 PAK2 PALB2 PALD1 PALMD PANK1 PAPOLA PAPOLG PARN PARP14 PARPBP PAXBP1 PAXIP1 PCGF3 PCM1 PCNA PCNX4 PCSK7 PCYOX1 PDE4D PDE6D PDGFB PDGFC PDP2 PDS5A PEAK1 PECAM1 PEX13 PGAP1 PGBD2 PGF PGM2L1 PHACTR2 PHAF1 PHAX PHF14 PHF21A PHF3 PHKB PHKG2 PHLDB2 PIF1 PIGW PIK3R1 PIK3R3 PKN2 PKP4 PLAA PLCB1 PLCG1 PLEKHF2 PLEKHO2 PLK4 PLRG1 PMAIP1 POC1B POGZ POLE3 POLH POLQ POMT2 POU2F1 PPCDC PPFIBP1 PPID PPIL4 PPL PPM1F PPP1CB PPP1R1C PPP3R1 PPTC7 PRKACB PRKAG2 PRKAR2A PRKD2 PRKD3 PRKDC PRKX PRPF38B PRPF39 PRSS23 PRTFDC1 PSIP1 PTBP3 PTPN11 PTPN2 PTPRA PTPRB PTPRE PTPRR PUS7L PXN PYM1 RAB11A RAB35 RAB5B RAB8A RAD21 RAD51AP1 RAD52 RAF1 RANBP2 RANBP6 RAP2A RAP2B RAPGEF1 RAPGEF5 RBBP4 RBBP5 RBL1 RBM12B RBM14 RBM15 RBM22 RBM25 RBM3 RBM45 RECQL REL RFC1 RFC2 RFC3 RFLNB RFWD3 RFX7 RGL1 RHNO1 RHOB RHOBTB1 RHOJ RICTOR RIF1 RIN2 RLF RMI2 RNF213 RNF25 RNF40 RPL27A RPN1 RPRD1A RPS23 RRAGB RRM2B RSF1 RSRC2 RUNDC3B RWDD3 RYK S1PR1 SAFB SAFB2 SAMHD1 SANBR SARAF SART3 SAV1 SAXO6 SCAF4 SCARB2 SCARF1 SCD5 SCLT1 SCML1 SCOC SEC31A SELENOO SEMA6B SENP1 SENP6 SESN1 SFPQ SGIP1 SH2D3C SH3BP2 SH3BP5 SH3D19 SH3PXD2B SHCBP1 SHMT1 SHPRH SHROOM3 SHROOM4 SIKE1 SKIC3 SKP1 SLC12A2 SLC16A1 SLC25A37 SLC30A7 SLC31A1 SLC35A3 SLC35E4 SLC39A10 SLC39A9 SLC44A1 SLC4A7 SLC5A3 SLC6A6 SLF1 SLK SLTM SMAD3 SMAD5 SMARCC1 SMARCD1 SMC2 SMC3 SMC4 SMC5 SMC6 SMURF1 SNCG SNRK SNRNP48 SNRPD3 SNX4 SORBS2 SORL1 SOS1 SOS2 SOX12 SPART SPAST SPCS2 SPEN SPIDR SPIN3 SPRY4 SPTSSA SQLE SRCAP SREBF1 SREK1 SRSF11 SRSF3 SS18L1 SSH2 SSR3 SSU72 ST3GAL5 STARD8 STIL STIP1 STK38L STRN STRN3 STX16 STX5 STX6 STXBP3 STXBP5 SUCLA2 SUDS3 SUFU SUGP2 SVIP SWAP70 SYCP2L SYNCRIP SYNM SYT1 TACC1 TADA1 TAF5 TAOK2 TASOR2 TBC1D24 TBCCD1 TBK1 TBL1X TBL1XR1 TCF4 TCF7L1 TENT2 TENT4A TEP1 TFEC TGFBR2 TGFBRAP1 TGIF2 TGM2 THBS1 THUMPD1 TIMM21 TIPRL TJP1 TLE4 TM4SF18 TM7SF3 TMA16 TMEM123 TMEM135 TMEM154 TMEM156 TMEM168 TMEM200A TMEM97 TMF1 TMOD3 TMT1A TMX1 TMX3 TMX4 TNC TNFSF15 TNFSF9 TNRC6B TOMM22 TOP2B TOP3A TOPBP1 TOR1AIP1 TOR3A TP53 TPR TPST2 TRA2A TRA2B TRAM1 TRAPPC13 TRIB2 TRIM2 TRIM21 TRIM23 TRIM52 TRIM59 TRMT13 TRMT2B TRPC1 TRRAP TSGA10 TSN TSPAN14 TSPAN15 TSPAN3 TSPAN9 TTK TTL TUBD1 TXLNG TXNIP U2SURP UACA UBA6 UBE2H UBE2J1 UBE2N UBE3C UBE4B UBN1 UBXN4 UBXN7 UCHL5 UFL1 UHMK1 UNC119B UNG USP22 USP34 USP37 USP38 USPL1 UTP15 UTRN VASP VMP1 WDFY1 WDHD1 WDR43 WDR47 WDR76 WEE1 WLS XIRP2 XPO4 XPO7 YES1 YPEL2 YTHDC2 YWHAH ZBTB1 ZBTB10 ZBTB18 ZBTB34 ZBTB6 ZC3H12C ZC3H7A ZC4H2 ZDHHC17 ZDHHC6 ZEB1 ZFP36L2 ZFP91 ZFR ZFX ZFYVE16 ZFYVE9 ZHX1 ZKSCAN5 ZMYM1 ZMYM2 ZMYM6 ZNF112 ZNF124 ZNF146 ZNF207 ZNF215 ZNF217 ZNF235 ZNF267 ZNF300 ZNF326 ZNF346 ZNF362 ZNF436 ZNF488 ZNF518A ZNF518B ZNF521 ZNF527 ZNF551 ZNF587 ZNF644 ZNF652 ZNF714 ZNF721 ZNF740 ZSCAN31 ZYG11B

Column: ppat.1002405.s002.xls-TableS2_DGtargets_txt-Gene_name
Caption: cells (Figure 3C). A complete list of putative direct targets can be found in **Dataset S2**  Putative direct targets of the KSHV miRNAs in DG75 cells. Each row in the table corresponds to one gene, identified by a representative RefSeq mRNA ID, a set of Affymetrix probes designed to monitor the expression of that gene, the Entrez Gene ID, the gene name and the gene description provided by NCBI RefSeq. The “mRNA annotation” field provides information about the length and the span of the Coding Domain of the representative mRNA used for the analysis. “log2 fold change K10/12 vs EGFP” contains the log2 fold changes in gene expression upon transducing the K12/10 construct compared to the EGFP control, while “log2 intensity” is the average signal intensity on the microarrays. “diff. Expression p-value” is the (uncorrected) P-value of differential expression as computed by the limma algorithm. The “Detectable” field is true whenever the gene could be detected in at least one of the samples from the corresponding cell line. Finally, the two “Seed matches to K10/12 miRNAs” field indicates the KSHV miRNAs for which at least one match to the seed recognition motif could be found in the 3′ UTR of the representative RefSeq mRNA. The procedures we used to build this table are described in the “Methods” section.(XLS)  Click here for additional data file
Genes (685): AARS2 ABCA1 ABCA5 ABCC10 ABHD17C ABHD3 ABI1 ABLIM1 ACAD9 ACAP1 ACO1 ACOX1 ACSL1 ACTN1 ADAM17 ADAM19 ADAT2 ADORA2A ADPRH ADSS2 AEBP2 AFG2A AGK AGL AGO2 AGO3 AHI1 ALCAM ALG2 AMMECR1L ANKLE1 ANKLE2 ANKRD10 ANKRD13C ANKRD39 ANKRD44 AP1AR APAF1 APLP2 ARCN1 ARHGAP19 ARHGAP25 ARID4B ARIH2 ARL5B ARL8A ARMC8 ARPC1A ASB2 ATE1 ATF5 ATG4D ATP1A1 ATXN10 ATXN7 AUH B4GALT5 BAG5 BAHD1 BBS7 BCL6 BCL7A BCLAF3 BFAR BIRC3 BLTP3B BMP2K BRWD1 BTN3A3 BUB1B C17orf75 C18orf54 C1orf174 C2CD2L C5orf24 C6orf136 CA6 CA8 CADPS CALML4 CAMK4 CAMLG CANX CBLL1 CBLN3 CCDC117 CCDC14 CCDC69 CCDC88C CCPG1 CD180 CD22 CD38 CD48 CDC25B CDC37L1 CDC42 CDC42SE1 CDCA7 CDKN1B CDKN2D CEP152 CEP83 CERK CERS2 CFDP1 CFL2 CHD2 CHN2 CHST15 CILK1 CIPC CLASP2 CLCN6 CLDN12 CLPTM1L CMPK1 CMTM3 CMTM8 CMTR2 CNIH1 CNNM3 CNR1 COMMD10 COMMD2 COPG1 COPS7B COTL1 COX15 CPOX CRAMP1 CREB3L2 CREB5 CRYBG3 CSAD CSNK2A1 CSRP1 CSTA CSTF2T CTSB CWC25 CXCR5 CYB561D1 CYFIP2 CYTH2 DACT3 DAP DBN1 DCAF1 DCAF10 DCAF17 DCUN1D2 DDX17 DENND4B DENND5A DENND5B DENND6A DERL1 DHRS1 DLG3 DNAAF2 DNAJB14 DNAJB2 DNAJB9 DNAJC21 DNHD1 DNMT3A DNPH1 DOCK7 DOCK8 DOLPP1 DOT1L DR1 DST DTX1 DUSP10 EAF1 EDRF1 EEF1AKMT2 EEIG1 EEIG2 EFCAB14 EFNB2 EGR1 EHD1 EIF3D ELF2 ELMO1 ELOF1 EMC2 EML2 ENDOD1 ERAP2 ESR2 ETAA1 ETNK1 ETS2 EVL EZH1 FAHD1 FAM177A1 FAM219B FAN1 FBXO11 FBXO46 FBXO6 FBXO8 FBXW7 FCHSD2 FEM1C FERMT3 FKBP1A FLNB FN3KRP FNBP4 FUBP1 FUCA1 FUT8 FZD6 G2E3 G6PD GABARAPL1 GATA3 GCAT GCLM GCNT1 GDAP2 GFPT1 GIPC2 GLS GOLPH3L GORASP1 GOSR1 GPR160 GRAMD1C GRB2 GRHL1 GSE1 GTF2F2 GTPBP8 HACE1 HDAC7 HEG1 HELZ HEY1 HHEX HIBADH HIGD1A HIVEP2 HMCES HMG20A HMGB2 HMGN5 HOOK3 HSH2D HSPH1 HYOU1 ICAM1 IDS IFNLR1 IL18 IL21R IL27RA INO80 INPP5B INPP5E IQGAP2 IRAG2 IRF2 IRF4 ITCH ITGAV ITPKB ITPR1 ITPRIPL2 JAG1 JMY KAT2A KATNBL1 KBTBD6 KBTBD8 KCNK6 KCTD3 KDM7A KIF21B KIF3A KIF3B KLHL14 KLHL24 KLHL6 LASP1 LCOR LDAF1 LDLRAP1 LHFPL2 LHX3 LIAS LIG1 LIG3 LIMA1 LIMD2 LIN7C LMCD1 LMNB2 LOXL2 LPAR2 LPCAT1 LPGAT1 LRP10 LRRC25 LRRFIP1 LRRIQ3 LRRK1 LSM14A LTN1 LUC7L LZTS1 MACF1 MACO1 MANBA MAP3K8 MAP4 MAPKAPK5 MARCKSL1 MAST3 MDH2 MDM4 MEAF6 MED14 MED21 MED29 METTL4 MGST1 MICAL3 MIDEAS MKLN1 MLH3 MLLT6 MPEG1 MRPL19 MRPL58 MRPS25 MSL2 MTAP MTHFD2 MTOR MTX3 MXD1 MYH9 MYO5A NCAPG2 NCBP3 NCEH1 NCK2 NCKAP5 NCKIPSD NCOR1 NDC1 NDFIP1 NDRG3 NDUFAF3 NEDD4 NEDD4L NELFA NFKBIB NFKBIZ NFYA NHERF1 NIPBL NKAIN2 NOL12 NPLOC4 NSD2 NTAQ1 NUAK2 NUCB1 NUCKS1 NUDT21 NUDT4 NUFIP2 NUP210 NUP35 NUP58 ODF2 OPTN OSGEPL1 OTUD5 P2RX5 PABIR2 PAK2 PANK4 PAPOLA PARP1 PCID2 PCIF1 PCNX4 PDCD4 PDIA6 PDIK1L PDS5A PEG10 PFN2 PHAX PHC3 PHF19 PHF3 PHF8 PHKB PHTF2 PIAS3 PIF1 PKHD1L1 PLAGL2 PLEK PLEKHA7 PLEKHF2 PLEKHJ1 PMAIP1 PMM1 PNKD PNMA2 POC1B POGZ POLM POLR1D POLR1E POR POT1 POU2F2 PPCDC PPFIA1 PPM1G PPP1R12B PPP1R16B PPP2CA PPP2R5C PPP3CC PPP3R1 PPP4R4 PREP PREX1 PRKD2 PRKDC PRKX PRPF38B PTK2B PTPRJ PXYLP1 PYM1 QNG1 RAB11A RAB11FIP4 RAB29 RAB33B RAB38 RAB3GAP1 RAB7A RAB8A RAB8B RABGAP1L RABGGTB RAD52 RAF1 RALGAPB RAP2C RARA RBBP5 RBFA RBM15 RBM25 RBM26 RBM28 RBM3 RC3H1 RCOR1 RCSD1 RGS9 RICTOR RNF10 RNF115 RNF123 RNF166 RNF38 RNF43 RNF7 RPN1 RPS6KA1 RSAD1 RSBN1 RTKN2 RUNX1T1 RUNX3 S100Z SACM1L SAFB2 SAMSN1 SARAF SCFD1 SCLT1 SEC24B SEC24D SEC61A2 SENP7 SERP1 SERPINB9 SERTAD3 SETD9 SGK1 SGPP1 SH2B3 SH2D3A SH2D3C SHCBP1 SIRAL2 SKIC3 SLC20A1 SLC22A15 SLC25A25 SLC25A27 SLC25A38 SLC25A39 SLC25A42 SLC25A43 SLC33A1 SLC35H1 SLC37A3 SLC44A2 SLC48A1 SLC52A2 SLC5A3 SLC71A2 SLC9A6 SLC9B2 SLF1 SMAD5 SMAP1 SMARCC2 SMG1 SMG7 SMIM8 SMURF2 SNRNP40 SNRNP48 SNRPD3 SOCS4 SOD2 SP100 SPEN SPG21 SPIB SPIDR SPTSSA SRD5A1 SREBF1 SSR3 SSRP1 STARD3 STAU1 STRIP1 STXBP3 SUDS3 SUGP2 SWAP70 TADA2B TAF4B TAF8 TBC1D10B TBC1D20 TBCCD1 TCERG1 TCF12 TCP11L1 TDRD6 TELO2 TERF2IP TESK2 TFE3 THAP5 THUMPD1 TIFA TIGD1 TIGD7 TIMM9 TLE3 TLE5 TLK1 TLN1 TM9SF4 TMA16 TMBIM1 TMC6 TMEM109 TMEM123 TMEM154 TMEM192 TMEM50B TMEM68 TMTC4 TMUB2 TNFAIP1 TOB1 TP53 TP53INP2 TPD52 TPM2 TRA2A TRAF1 TRAK1 TRIB1 TRIM4 TRIM52 TRIM59 TRMT13 TSPYL4 TTC14 TTC9 TTF2 TUBE1 TUT7 TXLNA TXNDC16 TYRP1 UBA5 UBE2D1 UBE2J1 UBE4B UBFD1 UBP1 UBQLN2 UBTF UFL1 UIMC1 UPF2 USP37 USP45 USP48 VAMP4 VCPKMT VEZT VPS26B VWA8 WBP2 WDR33 WDR44 WEE1 WIPF2 XTBD1 YIF1B YLPM1 YPEL1 YTHDC2 YWHAH ZBTB10 ZBTB2 ZBTB21 ZBTB34 ZBTB41 ZBTB8A ZCCHC2 ZDHHC18 ZDHHC23 ZDHHC9 ZFP36 ZGPAT ZHX2 ZNF136 ZNF184 ZNF22 ZNF227 ZNF260 ZNF277 ZNF318 ZNF345 ZNF395 ZNF512 ZNF518A ZNF561 ZNF586 ZNF587 ZNF664 ZNF714 ZNF721 ZNF770 ZNF823 ZNRF2

Column: ppat.1002405.s004.xls-TableS4_BOTHtargets_txt-Gene_name
Caption: for EA.hy926 cells. The overlap between the two datasets contained 153 putative direct targets (**Dataset S4**)  Putative direct targets of the KSHV miRNAs in both cell lines. For details, please refer to Dataset S2 legend.(XLS)  Click here for additional data file
Genes (148): ADORA2A ADSS2 AGO3 ANKLE2 ANKRD13C AP1AR APAF1 APLP2 ARID4B ATE1 BAG5 BBS7 BRWD1 C17orf75 C1orf174 CALML4 CCDC117 CDC42 CDCA7 CEP83 CERK CHD2 COPG1 COPS7B CRAMP1 CSTF2T DBN1 DCUN1D2 DDX17 DNAAF2 DNAJB14 DNAJC21 EAF1 EFCAB14 ELF2 ELMO1 ERAP2 ETAA1 FAHD1 FBXW7 FUBP1 FUT8 GCLM GDAP2 HMG20A HMGB2 HMGN5 HOOK3 INO80 IRF2 ITPKB KCTD3 KLHL6 LDAF1 LIAS LIG1 LIN7C LMNB2 LPGAT1 LTN1 MACF1 MACO1 MDM4 METTL4 MIDEAS MKLN1 MSL2 MYO5A NCAPG2 NCBP3 NCOR1 NFYA NIPBL NSD2 NUCKS1 OSGEPL1 PAK2 PAPOLA PCNX4 PDS5A PHAX PHF3 PHKB PIF1 PLEKHF2 PMAIP1 POC1B POGZ PPCDC PPP3R1 PRKD2 PRKDC PRKX PRPF38B PYM1 RAB11A RAB8A RAD52 RAF1 RBBP5 RBM15 RBM25 RBM3 RICTOR RPN1 SAFB2 SARAF SCLT1 SH2D3C SHCBP1 SKIC3 SLC5A3 SLF1 SMAD5 SNRNP48 SNRPD3 SPEN SPIDR SPTSSA SREBF1 SSR3 STXBP3 SUDS3 SUGP2 SWAP70 TBCCD1 THUMPD1 TMA16 TMEM123 TMEM154 TP53 TRA2A TRIM52 TRIM59 TRMT13 UBE2J1 UBE4B UFL1 USP37 WEE1 YTHDC2 YWHAH ZBTB10 ZBTB34 ZNF518A ZNF587 ZNF714 ZNF721
